Gene lists read by software from the paper's tables and supplementary files (Rummagene). Names were converted to human gene symbols, whatever the organism studied; row order is not kept.

Genes (8): FGF8, GAPDH, HESX1, NPTX1, PAX6, POU5F1, SIX3, SIX6
Column: Data_Sheet_1.docx-0-Gene
Caption: the principle component analysis (PCA) and changes in key pluripotency and neuroectoderm transcription factors (**Supplementary Figure S1**)  Click here for additional data file

Genes (6): NR2F2, PAX6, POU5F1, ZEB1, ZEB2, ZNF521
Column: Data_Sheet_1.docx-1-Antibody
Caption: the principle component analysis (PCA) and changes in key pluripotency and neuroectoderm transcription factors (**Supplementary Figure S1**)  Click here for additional data file

Paper: PMC10195998
